Paper: PMC6318986
Gene lists read by software from the paper's tables and supplementary files (Rummagene). Names were converted to human gene symbols, whatever the organism studied; row order is not kept.

Column: 12882_2018_1192_MOESM1_ESM.docx-0-Assays
Caption: collected prospectively, refrigerated immediately after collection, and subsequently centrifuged. Supernatants were then stored in **1**  Table S1. Urine biomarker Assay information. Table showing each biomarker assay information including intra-assay coefficients of variation for all biomarkers used in this analysis. (DOCX 16 kb)
Genes (9): EGF LCN2 TFF3 SPP1 HAVCR1 IL18 UMOD CHI3L1 CCL2
